Source: Rummagene, which extracts columns of genes from supplementary tables. Genes are given as human symbols even where the study used another organism, and not in the table's order.

Genes (784): A4GALT, A4GNT, ABLIM3, ABO, ACAA1, ACADM, ACADSB, ACADVL, ACAN, ACAP2, ACAT2, ACE, ACP1, ACP5, ACP6, ACVRL1, ACYP2, ADA2, ADAM22, ADAM23, ADAMTS13, ADAMTS15, ADAMTS5, ADAMTSL1, ADAMTSL2, ADGRE2, ADGRF5, ADGRG1, ADH1A, ADH1B, ADH1C, ADH5, ADH6, ADI1, ADIPOQ, ADM2, ADPRS, ADSS1, AFM, AGRN, AGT, AGTPBP1, AHSG, AIF1L, AKR1A1, AKR1B1, AKR1C3, AKR7A2, AKR7A3, ALAD, ALCAM, ALDH1A1, ALDH2, ALDH3A1, ALDH3B1, ALDOB, ALDOC, ALKBH3, ALOX15B, ALPG, AMD1, AMIGO2, AMY1A, AMY2A, AMY2B, ANG, ANGPT1, ANGPT2, ANGPTL1, ANGPTL3, ANGPTL4, ANKRD27, ANTXR2, ANXA1, ANXA11, ANXA2, ANXA4, ANXA5, ANXA7, AOC1, AOC2, AP1G2, AP2A2, APCS, APLP2, APMAP, APOA4, APOA5, APOB, APOC1, APOC3, APOE, APOF, APOH, APOL1, APOL3, APP, ARF4, ARG1, ARHGAP25, ARHGAP45, ARHGEF25, ARL3, ARL4D, ARRB1, ARSA, ARSB, ART4, ASAH2, ASF1A, ASGR1, ASIP, ASPH, ASPN, ATXN3, AZGP1, BAG1, BCAM, BCAT2, BDH2, BDNF, BID, BIN1, BMP10, BMPER, BOC, BPHL, BPI, BPNT1, BPNT2, BST1, BTC, BTNL8, BTNL9, C1QC, C1QL1, C1QTNF5, C3, C5, C6, C7, C9, CALB2, CALCB, CAPG, CBL, CBLN1, CBLN4, CBR1, CCDC80, CCL14, CCL15, CCL17, CCL23, CCL25, CCL28, CCL5, CCL7, CCL8, CCM2, CCN4, CCN5, CCS, CCT5, CD109, CD14, CD160, CD177, CD209, CD244, CD46, CD48, CD55, CD59, CD5L, CD68, CD7, CD72, CD8A, CDCP1, CDON, CEL, CELA2A, CETN3, CFHR1, CFHR2, CFHR3, CFHR4, CHAD, CHGB, CHI3L1, CHKB, CHL1, CHRD, CHST4, CILP2, CINP, CLIC5, CLINT1, CLMP, CLN5, CLSTN2, CMBL, CNDP1, CNP, CNPY3, CNTN1, CNTN2, COCH, COLEC12, COMP, CPB2, CPLX1, CPN2, CPNE1, CPXM1, CRADD, CREG1, CRHBP, CRKL, CRLF1, CRNN, CRP, CRTAM, CSF2RB, CTRB2, CXCL10, CXCL11, CXCL5, CYTL1, DAPK2, DBNL, DCTD, DCTPP1, DCXR, DDOST, DECR2, DEFA5, DHX58, DKK1, DKK3, DLD, DLK1, DLK2, DLL1, DLL4, DNER, DNPH1, DPEP1, DPEP2, DPP7, DPY30, DSCAM, DTD2, DUT, EBI3, ECH1, ECI2, ECM1, EDA2R, EDAR, EDIL3, EFEMP1, EFNB2, EGF, EGFR, EGLN1, ELMO1, ENDOU, ENPP2, ENPP5, ENPP6, ENPP7, EPHA4, EPHB1, EPHB2, ERAP1, ERAP2, ESAM, ETFA, EVL, FABP1, FABP2, FAIM, FAM3B, FAM3D, FCER2, FCMR, FCN1, FCN2, FCRL1, FCRL3, FCRL4, FCRL6, FCRLB, FER, FETUB, FGF23, FGFR3, FGL1, FGR, FIS1, FJX1, FKBP2, FLII, FLRT2, FLRT3, FMOD, FOLR2, FOLR3, FOXO3, FRZB, FSTL1, FSTL4, FTCD, FUT5, FUT8, G6PD, GAA, GALP, GAS1, GATM, GCKR, GDF15, GFER, GFRAL, GGH, GGPS1, GKN2, GLCE, GLIPR2, GLRX2, GLRX3, GMFG, GMPR2, GNMT, GNPTG, GOLM1, GOLM2, GP1BA, GP6, GPC5, GPCPD1, GPNMB, GPX7, GREM1, GREM2, GRN, GSTM3, GSTM4, GSTT1, GSTZ1, HAGH, HAVCR1, HAVCR2, HBZ, HDGF, HDHD2, HDHD3, HEBP1, HGD, HGFAC, HHIP, HIBCH, HK2, HMOX1, HRG, HSPA13, HTRA1, HYAL1, IBSP, ICAM4, IDI1, IDI2, IDUA, IFIT3, IFNLR1, IGFALS, IGFBP1, IGFBP3, IGFBP4, IGFBP5, IGFBP7, IGLL1, IGSF3, IGSF8, IL17B, IL22, IL22RA2, IL27RA, IL36R, IL6R, INHBC, INSL5, INSR, IRAG1, IRAK4, ISG15, ISLR2, ISOC1, ITIH3, ITIH5, ITPKA, IVD, JAG1, KLC1, KLRB1, KYNU, LARGE1, LBP, LCN1, LDHA, LDLRAP1, LEAP2, LECT2, LGMN, LGR4, LILRB1, LILRB2, LIPN, LOXL3, LRIG1, LRIG3, LRP11, LRP12, LRP4, LRP8, LRPAP1, LSAMP, LTBP4, LY75, LY9, LYPD3, LYVE1, LZIC, MAGI2, MANBA, MANEA, MANF, MAPK1, MAPK3, MAPK9, MARK3, MASP1, MATN2, MATN3, MATN4, MAX, MBL2, MCEE, MCF2L, MCTS1, MDGA1, MDGA2, METAP1, MFAP2, MFAP4, MFGE8, MGAT1, MGAT2, MGP, MIA, MMAB, MMP10, MMP12, MMP13, MMP19, MMP7, MMP8, MMP9, MRC2, MRS2, MSMB, MSMP, MTHFS, MTHFSD, MUC16, MXRA7, MYOC, MYOM2, MYZAP, NAAA, NADK, NAGK, NAGPA, NAXE, NCAM2, NCAN, NDE1, NDRG3, NDST1, NECTIN4, NEK7, NELL1, NEO1, NET1, NETO1, NEU1, NFASC, NHEJ1, NID2, NIT2, NLGN1, NMB, NMRK1, NMT2, NNMT, NOTUM, NPDC1, NPL, NPPA, NPPB, NPTX1, NPTX2, NPTXR, NRP1, NT5M, NTM, NTNG1, NUCB1, NUDT5, OAF, OBP2B, OLFM1, OLFM2, OSMR, OVCA2, PARK7, PATE4, PCDH9, PCNP, PCSK1, PCSK2, PCSK7, PCSK9, PDCD1LG2, PDCD5, PDCD6, PDE5A, PDGFD, PDGFRA, PDIA5, PDXK, PEAR1, PECR, PENK, PF4, PGLYRP1, PGLYRP2, PGM1, PGM2, PGP, PHPT1, PIANP, PIGR, PIN4, PIP, PKDCC, PKP2, PLA2G2A, PLA2R1, PLCG1, PLCG2, PLD3, PLEK, PLOD2, PLOD3, PLTP, PMVK, PNKP, PNP, POFUT3, POLI, PPA1, PPCS, PPIC, PPID, PPIH, PPIL1, PPT1, PRG4, PRKCA, PRSS3, PSAP, PSG3, PSG4, PSG5, PSG7, PSG9, PSMD9, PSME1, PSME2, PTGES2, PTGFRN, PTGR1, PTGR3, PTK7, PTN, PTPRS, PTPRU, PXDN, PYGL, QPCTL, QSOX2, RAB1A, RAB21, RAB31, RAB6B, RAD1, RALB, RARRES2, RBP1, RCN1, REG1B, REG3G, REG4, RELT, RET, RETN, RFESD, RFK, RGMA, RGMB, RGS18, RIGI, RIPK2, RNASE3, ROBO1, ROR1, ROR2, RPE, RRM1, RSPO1, RSPO3, RSPO4, RTP4, S100A12, S100A14, S100A16, S100A2, S100A4, S100A6, S100A7, SAA2, SAR1A, SAT2, SBDS, SCARF1, SCARF2, SCG3, SCO2, SDF2, SDSL, SECTM1, SERPINA5, SERPINB4, SERPINE1, SERPINF1, SEZ6L, SF3B4, SFRP1, SFRP4, SFTPB, SFTPD, SGK3, SHBG, SIAE, SIRPA, SIRPB1, SIRPG, SLIT2, SLPI, SMAD1, SMAP1, SMOC1, SMOC2, SMPD1, SMPDL3A, SNPH, SNX1, SNX8, SOD3, SPARCL1, SPINK1, SPINT1, SPINT2, SPOCK3, SPON2, SRA1, SSPN, ST8SIA6, STAT3, STAT6, STIM1, STUB1, STX8, SUMO3, SUPT20H, SVEP1, SYT11, TBCB, TBCE, TCEA2, TCL1A, TEC, TES, TESC, TFF1, TFF3, TFPI, TGM3, TGM4, THBS2, THBS3, THBS4, THSD1, THYN1, TIGIT, TIMD4, TIMP3, TIMP4, TLE5, TLL1, TLR1, TLR2, TLR3, TMEM9, TNFAIP3, TNFAIP6, TNFRSF11B, TNFRSF17, TNFRSF19, TNFRSF21, TNFSF12, TNFSF13B, TNFSF14, TNFSF15, TPP1, TPSB2, TPST1, TPST2, TREM2, TRIL, TRIM3, TRIP10, TSSC4, TTL, TWSG1, TYRO3, UCMA, UGDH, ULK3, UNC5B, UNC5C, UPP1, UST, VASN, VAV1, VEGFA, VEGFC, VIM, VIT, VNN2, VOPP1, VPS26A, VSIR, VTI1B, VTN, VWA1, VWA2, VWC2, VWF, WFDC1, WFDC2, WFDC5, WFIKKN1, WFIKKN2, WIF1, WWOX, XG, XRCC4, ZG16, ZNF592, ZYX
Column: medi-104-e45102-s001.xlsx-Supplementary_Material_2-exposure; medi-104-e45102-s001.xlsx-Supplementary_Material_4-exposure

Genes (1698): A1BG, AAMDC, AARSD1, ABHD14B, ABL1, ACAA1, ACADSB, ACAN, ACE, ACE2, ACHE, ACOT13, ACOX1, ACP1, ACP5, ACP6, ACRBP, ACVRL1, ACY1, ACY3, ACYP1, ADA, ADA2, ADAM12, ADAM15, ADAM23, ADAM8, ADAM9, ADAMTS1, ADAMTS13, ADAMTS15, ADAMTS16, ADAMTS4, ADAMTS8, ADAMTSL2, ADAMTSL4, ADAMTSL5, ADD1, ADGRB3, ADGRD1, ADGRE1, ADGRE2, ADGRE5, ADGRG1, ADH4, ADIPOQ, AFAP1, AFP, AGR2, AGRN, AGRP, AGT, AGXT, AHCY, AHNAK2, AHSG, AK1, AK2, AKR1B1, AKR7L, AKT3, ALCAM, ALDH1A1, ALDH3A1, ALDH5A1, ALPP, AMBP, AMN, AMOTL2, AMPD3, AMY2A, AMY2B, ANG, ANGPT1, ANGPT2, ANGPTL1, ANGPTL2, ANGPTL4, ANGPTL7, ANKMY2, ANKRD54, ANPEP, ANXA1, ANXA10, ANXA11, ANXA2, ANXA3, ANXA4, ANXA5, AOC1, AOC3, AP1G2, AP3B1, APBB1IP, APCS, APEX1, APOA1, APOA2, APOA4, APOBR, APOD, APOE, APOH, APOL1, APP, ARB2A, AREG, ARFIP1, ARG1, ARHGAP25, ARHGAP45, ARHGEF10, ARHGEF5, ARL2BP, ARSA, ART5, ASAH1, ASAH2, ASGR1, ASGR2, ASRGL1, ATG4A, ATP5IF1, ATRAID, ATXN10, ATXN3, AXIN1, AXL, B3GNT7, B4GALT1, B4GAT1, BACC1, BACH1, BAG3, BAIAP2, BAMBI, BANK1, BCAM, BCAN, BCAT1, BCHE, BCL2, BCL2L15, BCR, BDNF, BID, BIRC2, BLMH, BLNK, BLVRB, BMP10, BMP6, BMPER, BOC, BOLA1, BPIFA2, BPIFB1, BPIFB2, BRSK2, BSG, BST1, BST2, BTC, BTD, C1GALT1C1, C1QA, C1QTNF1, C1QTNF5, C1QTNF9, C1R, C1RL, C1S, C1orf116, C2CD2L, C2orf69, C4BPB, C5, C6orf58, C7, C8B, C9, CA1, CA12, CA13, CA2, CA3, CA4, CA5A, CA6, CA9, CACNB3, CACYBP, CALB1, CALCB, CALCOCO1, CALCOCO2, CAMKK1, CANT1, CAPG, CARHSP1, CASP1, CASP10, CASP7, CASP8, CAT, CBLIF, CBLN4, CC2D1A, CCDC134, CCDC50, CCDC80, CCER2, CCL13, CCL14, CCL16, CCL17, CCL18, CCL19, CCL2, CCL20, CCL21, CCL22, CCL23, CCL24, CCL25, CCL26, CCL27, CCL3, CCL5, CCL7, CCL8, CCN1, CCN2, CCN3, CCN4, CCND2, CCS, CD101, CD109, CD14, CD163, CD164, CD164L2, CD177, CD1C, CD2, CD200, CD200R1, CD207, CD209, CD22, CD226, CD244, CD248, CD27, CD274, CD276, CD2AP, CD300A, CD300C, CD300E, CD300LF, CD300LG, CD302, CD33, CD34, CD36, CD38, CD4, CD40, CD40LG, CD48, CD5, CD55, CD58, CD59, CD5L, CD6, CD63, CD69, CD7, CD72, CD74, CD79B, CD80, CD83, CD8A, CD99L2, CDA, CDC27, CDCP1, CDH1, CDH15, CDH2, CDH23, CDH3, CDH5, CDH6, CDHR1, CDHR5, CDKN1A, CDNF, CEACAM1, CEACAM16, CEACAM19, CEACAM20, CEACAM21, CEACAM5, CEACAM6, CEACAM8, CEBPB, CELA2A, CELA3A, CELSR2, CEMIP2, CENPF, CEP152, CEP170, CEP20, CEP43, CEP85, CES1, CES2, CES3, CETN3, CFC1, CFD, CFH, CFHR2, CFHR4, CFHR5, CFI, CFP, CGA, CGREF1, CHAC2, CHAD, CHCHD10, CHCHD6, CHGA, CHGB, CHI3L1, CHIT1, CHL1, CHLSN, CHMP1A, CHMP6, CHRDL1, CIAPIN1, CILP, CIT, CKAP4, CLC, CLEC10A, CLEC11A, CLEC12A, CLEC14A, CLEC1A, CLEC1B, CLEC3B, CLEC4A, CLEC4C, CLEC4D, CLEC4M, CLEC5A, CLEC6A, CLEC7A, CLGN, CLIC5, CLIP2, CLMP, CLPS, CLSTN2, CLSTN3, CLUL1, CMC1, CNDP1, CNPY4, CNTN1, CNTN3, CNTN4, CNTN5, CNTNAP2, COCH, COL15A1, COL1A1, COL24A1, COL28A1, COL2A1, COL4A1, COL5A1, COL6A3, COL9A1, COLEC12, COMMD1, COMP, COMT, COQ7, CPA1, CPA2, CPA4, CPB1, CPB2, CPE, CPM, CPOX, CPPED1, CPQ, CPTP, CPVL, CPXM1, CR1, CR2, CRACR2A, CRADD, CREG1, CRELD1, CRELD2, CRH, CRHBP, CRIM1, CRIP2, CRISP2, CRISP3, CRNN, CRTAC1, CRTAM, CRYBB1, CRYBB2, CRYGD, CRYM, CRYZL1, CSF1, CSF1R, CSF2, CSF2RB, CSF3, CSF3R, CSPG4, CST1, CST3, CST5, CST7, CTBS, CTRB1, CTRC, CTRL, CTSB, CTSC, CTSD, CTSE, CTSF, CTSO, CTSV, CTSZ, CWC15, CXADR, CXCL1, CXCL10, CXCL11, CXCL12, CXCL13, CXCL14, CXCL5, CXCL6, CXCL8, CXCL9, CYB5R2, CYTL1, DAG1, DAPK2, DARS1, DBH, DBI, DBN1, DBNL, DCBLD2, DCC, DCN, DCTD, DCTPP1, DCXR, DDAH1, DDC, DDI2, DDT, DECR1, DFFA, DHRS4L2, DIPK2B, DKK1, DKK3, DKK4, DKKL1, DLL1, DMP1, DNAJA4, DNAJB1, DNAJB14, DNAJB6, DNER, DNM1, DNMBP, DNPEP, DNPH1, DOC2B, DOK2, DPEP1, DPEP2, DPP10, DPP4, DPP6, DPT, DPY30, DRAXIN, DSC2, DSCAM, DSG2, DSG3, DSG4, DTD1, DTYMK, DUSP29, EBAG9, ECE1, ECHDC3, ECHS1, ECI2, ECM1, EDA2R, EDAR, EDDM3B, EDIL3, EDN1, EFCAB14, EFEMP1, EFHD1, EFNA1, EGFL7, EGFLAM, EGFR, EGLN1, EHBP1, EHD3, EIF2AK2, EIF2AK3, EIF5, ELAC1, ELN, ELOA, ENDOU, ENG, ENO1, ENO3, ENPEP, ENPP2, ENPP5, ENPP6, ENPP7, ENSA, ENTPD5, ENTPD6, EPGN, EPHA1, EPHA2, EPHA4, EPHB6, EPO, EPPK1, EPS8L2, ERBB2, ERBB3, ERBB4, EREG, ERI1, ERMAP, ERN1, ERP44, ESAM, ESM1, ESYT2, EVI5, EXTL1, F11, F11R, F12, F13B, F2, F2R, F7, F9, FABP1, FABP2, FABP3, FABP4, FABP5, FABP6, FABP9, FADD, FAM13A, FAM171B, FAM20A, FAM3B, FAM3C, FAM3D, FAP, FARSA, FAS, FASLG, FBLN2, FBN2, FBP1, FCAMR, FCAR, FCER1A, FCER2, FCGR2A, FCGR2B, FCN1, FCN2, FCRL1, FCRL2, FCRL3, FCRL6, FCRLB, FDX1, FES, FETUB, FGA, FGF2, FGF21, FGF23, FGF5, FGFBP1, FGFBP2, FGFR2, FGFR4, FGL1, FGR, FHIT, FIS1, FKBP14, FKBP1B, FKBP4, FKBP5, FLRT2, FLT4, FN1, FNDC1, FNTA, FOLH1, FOLR1, FOLR2, FOXJ3, FOXO1, FRZB, FSHB, FST, FSTL1, FSTL3, FTCD, FUCA1, FUOM, FUT1, FUT8, FXN, GAGE2A, GAL, GALNT10, GALNT2, GALNT3, GALNT5, GALNT7, GART, GAS2, GAS6, GASK1A, GBP1, GBP2, GC, GCHFR, GCNT1, GDF15, GDNF, GFAP, GFRA1, GFRA2, GFRAL, GGCT, GGH, GGT1, GGT5, GHR, GHRL, GIMAP7, GIP, GIPC2, GIPC3, GIT1, GLA, GLB1, GLO1, GLRX, GLRX5, GLT8D2, GM2A, GMFG, GMPR2, GNAS, GNLY, GNPDA1, GOLGA3, GOLM2, GP1BB, GP6, GPA33, GPC1, GPC5, GPHA2, GPIHBP1, GPNMB, GPR15LG, GPR37, GPRC5C, GRAP2, GRHPR, GRIK2, GRK5, GRN, GRP, GRPEL1, GSN, GSTA1, GSTA3, GSTP1, GSTT2B, GUCA2A, GYS1, GZMH, HADH, HAGH, HAVCR1, HAVCR2, HBEGF, HBQ1, HBZ, HCLS1, HDDC2, HDGF, HDGFL2, HEBP1, HEG1, HEPACAM2, HEPH, HGF, HGFAC, HIP1R, HJV, HMBS, HMCN2, HMOX1, HMOX2, HNMT, HPGDS, HPSE, HRC, HRG, HS1BP3, HS3ST3B1, HS6ST1, HS6ST2, HSBP1, HSD17B14, HSDL2, HSPA2, HSPG2, HYAL1, HYOU1, ICAM3, ICAM4, ICAM5, IDI2, IDO1, IDUA, IFI30, IFIT3, IFNAR1, IFNGR1, IFNGR2, IFNL1, IFNLR1, IGBP1, IGDCC4, IGF1R, IGF2R, IGFBP2, IGFBP3, IGFBP4, IGFBP6, IGFBP7, IGFBPL1, IGSF21, IGSF3, IGSF8, IGSF9, IL10, IL10RA, IL10RB, IL12B, IL12RB1, IL13RA1, IL15RA, IL16, IL17C, IL17D, IL17RA, IL17RB, IL18, IL18BP, IL18R1, IL19, IL1R1, IL1R2, IL1RAP, IL1RN, IL22RA1, IL2RA, IL31RA, IL32, IL33R, IL34, IL36A, IL36G, IL36R, IL4R, IL5RA, IL6R, IL6ST, IL7R, IMMT, IMPA1, ING1, INHBB, INHBC, INPP1, INPP5D, INSL3, INSL4, INSL5, INSR, IPCEF1, IQGAP2, IRAK4, ISLR2, ISM1, IST1, ITGA11, ITGA2, ITGA5, ITGA6, ITGAV, ITGB2, ITGB5, ITGB6, ITGBL1, ITIH1, ITIH3, ITIH4, ITIH5, ITPA, JAM3, JPT2, KAZALD1, KCTD5, KDR, KEL, KHK, KIAA0319, KIF1C, KIFBP, KIR2DL2, KIR2DS4, KIRREL2, KIT, KLB, KLK1, KLK10, KLK11, KLK12, KLK13, KLK14, KLK15, KLK3, KLK4, KLK6, KLK7, KLK8, KLKB1, KLRD1, KLRF1, KLRK1, KRT18, KRT19, KRT5, KYAT1, KYNU, L1CAM, LACRT, LACTB2, LAG3, LAIR1, LAIR2, LAMA4, LAMB1, LAMP2, LAMP3, LAP3, LAT, LATS1, LAYN, LBP, LCAT, LCN15, LCP1, LDLR, LDLRAP1, LECT2, LEFTY2, LEP, LEPR, LGALS1, LGALS3BP, LGALS4, LGALS8, LGALS9, LGMN, LHB, LIFR, LILRA2, LILRA3, LILRA6, LILRB1, LILRB2, LILRB5, LONP1, LPA, LPCAT2, LPL, LPO, LRCH4, LRIG1, LRIG3, LRP1, LRPAP1, LRRC37A2, LRRC38, LRRFIP1, LRRN1, LRTM2, LSP1, LTA4H, LTBP2, LTBP3, LUZP2, LXN, LY6D, LY75, LY9, LY96, LYAR, LYPD3, LYPD8, LYSMD3, LYVE1, LYZL2, LZTFL1, M6PR, MAD1L1, MAMDC2, MAN1A2, MANF, MANSC4, MAP2, MAP4K5, MAPK13, MAPK9, MARCO, MATN2, MATN3, MAVS, MAX, MBL2, MCAM, MCEE, MCEMP1, MCFD2, MDGA1, MDH1, MECR, MEGF10, MEGF11, MEGF9, MELTF, MEP1A, MEP1B, MEPE, MERTK, METAP1D, METAP2, MFAP4, MFAP5, MFGE8, MGMT, MIA, MIF, MILR1, MINDY1, MINK1, MITD1, MMP1, MMP10, MMP12, MMP7, MMP8, MMP9, MMUT, MOCS2, MPHOSPH8, MPI, MPO, MSMB, MSR1, MSRA, MST1, MSTN, MTHFD2, MTHFSD, MTIF3, MTSS1, MTUS1, MUC13, MUC16, MUC2, MVK, MYBPC2, MYDGF, MYO9B, MYOM2, MYOM3, NAA80, NAAA, NADK, NAGA, NAGK, NAGPA, NAPRT, NBL1, NBN, NCAM1, NCAM2, NCAN, NCF2, NCR1, NCS1, NECTIN2, NECTIN4, NELL1, NEO1, NEXN, NFATC1, NFKB1, NFKBIE, NFU1, NGRN, NHERF1, NHERF2, NHLRC3, NID1, NID2, NIT1, NIT2, NME3, NMI, NMNAT1, NOMO1, NOS1, NOTCH2, NPC2, NPHS1, NPL, NPPB, NPPC, NPTX1, NPTX2, NPTXR, NRP1, NRTN, NSFL1C, NT5C, NT5C3A, NT5E, NTF3, NTRK2, NTRK3, NUB1, NUCB2, NUDT15, NUDT16, NUDT2, NUDT5, NUMB, NXPH3, OBP2B, OCLN, ODAM, OGFR, OGN, OLFM4, OMG, OMP, OPHN1, OPLAH, OPTC, OSCAR, OSMR, OSTN, OTOA, OTUD7B, OXCT1, OXT, P4HB, PACS2, PADI2, PADI4, PAEP, PAFAH2, PAG1, PALM, PALM2AKAP2, PAM, PAMR1, PAPPA, PARD3, PARK7, PARP1, PBLD, PCBD1, PCBP2, PCDH1, PCDH12, PCDH17, PCDH7, PCDH9, PCDHB15, PCOLCE, PCSK7, PCSK9, PDCD1LG2, PDCD5, PDCD6, PDE5A, PDGFA, PDGFC, PDGFRA, PDIA4, PDIA5, PDZD2, PDZK1, PEAR1, PEBP1, PECR, PENK, PEPD, PER3, PF4, PFKFB2, PGD, PGLYRP1, PGLYRP2, PGLYRP4, PHACTR2, PHLDB1, PHYKPL, PI16, PI3, PIBF1, PIGR, PIK3AP1, PIK3IP1, PILRA, PILRB, PINLYP, PKD2, PKLR, PKN3, PLA2G10, PLA2G15, PLA2G1B, PLA2G2A, PLA2G4A, PLA2G7, PLAT, PLAU, PLAUR, PLB1, PLCB2, PLEKHO1, PLG, PLIN3, PLSCR3, PLTP, PLXDC1, PLXDC2, PLXNA4, PLXNB2, PLXNB3, PM20D1, PMM2, PMS1, PMVK, PNLIPRP2, PODXL, POF1B, POMC, PON1, PON2, PON3, POSTN, PPCDC, PPIE, PPL, PPM1F, PPME1, PPP1R14A, PPP1R14D, PPP2R5A, PRAP1, PRCP, PRDX1, PRDX5, PRDX6, PRELP, PRG2, PRG3, PRKAR2A, PRKG1, PRND, PROC, PROCR, PROK1, PROS1, PRR4, PRRT3, PRSS2, PRSS22, PRSS27, PRSS53, PRSS8, PRTFDC1, PRTG, PRTN3, PSAP, PSAPL1, PSCA, PSG1, PSMD5, PSME1, PSME2, PSMG3, PSMG4, PSRC1, PSTPIP2, PTGES2, PTGR1, PTH1R, PTPRB, PTPRF, PTPRM, PTPRN2, PTPRR, PTPRS, PVALB, PVR, PXDNL, PXN, PYDC1, PZP, QPCT, QSOX1, RAB11FIP3, RAB33A, RAB44, RABEPK, RABGAP1L, RAD23B, RALB, RANBP1, RARRES1, RARRES2, RASSF2, RBKS, RBM17, RBP1, RBP2, RBP5, RBP7, RBPMS2, RECK, REEP4, REG1A, REG1B, REG3A, REG4, RELT, REN, RET, RETN, RGMA, RGMB, RIGI, RILPL2, RLN2, RNASE1, RNASE10, RNASE3, RNASE4, RNASE6, RNASEH2A, RNASET2, RNF149, RNF43, ROBO1, ROBO2, ROBO4, ROR1, RP2, RPA2, RPE, RPL14, RRM2, RRM2B, RSPO1, RSPO3, RTBDN, RTN4IP1, RTN4R, RWDD1, S100A11, S100A12, S100A13, S100A4, S100G, SAMD9L, SAT2, SAXO6, SCAMP3, SCARA5, SCARB2, SCARF1, SCARF2, SCG3, SCGB1A1, SCGB3A1, SCGB3A2, SCLY, SCN4B, SCRN1, SCT, SDC1, SDC4, SDCCAG8, SDHB, SDK2, SEC31A, SEL1L, SELE, SELENOP, SELL, SELP, SEMA3F, SEMA4D, SEMA6C, SEMA7A, SEPTIN8, SEPTIN9, SERPINA1, SERPINA11, SERPINA12, SERPINA3, SERPINA4, SERPINA5, SERPINA7, SERPINA9, SERPINB1, SERPINB5, SERPINB6, SERPINB8, SERPINB9, SERPINC1, SERPIND1, SERPINE1, SERPINE2, SERPINF1, SERPINF2, SERPING1, SERPINH1, SERPINI1, SERPINI2, SESTD1, SETMAR, SEZ6, SEZ6L, SF3B4, SFRP1, SFRP4, SFTPA1, SFTPA2, SFTPD, SGSH, SH2B3, SH2D1A, SH3BP1, SH3GLB2, SHBG, SHH, SHISA5, SHMT1, SHPK, SIAE, SIGLEC10, SIGLEC5, SIGLEC6, SIGLEC7, SIGLEC8, SIGLEC9, SIL1, SIRPA, SIRPB1, SIRT2, SKAP1, SLA2, SLAMF6, SLAMF7, SLAMF8, SLC27A4, SLC39A5, SLC4A1, SLIT2, SLITRK1, SLITRK2, SLITRK6, SLMAP, SLURP1, SMAD1, SMOC1, SMOC2, SMPD1, SMPDL3A, SNAP25, SNCA, SNCG, SNED1, SNX15, SNX9, SOD1, SOD2, SOD3, SORBS1, SORCS2, SORT1, SOST, SPAG1, SPARCL1, SPESP1, SPINK1, SPINK2, SPINK4, SPINK5, SPINK6, SPINK8, SPINT1, SPINT2, SPINT3, SPOCK1, SPON1, SPON2, SPRED2, SPRR3, SPRY2, SPTLC1, SRP14, SRPX, SSC4D, ST3GAL1, ST6GAL1, ST8SIA1, STAB2, STAT2, STX16, STX7, STX8, STXBP1, SUGP1, SULT2A1, SUMF2, SUOX, SUSD1, SUSD2, SUSD4, SV2A, SWAP70, SYAP1, SYTL4, TACSTD2, TAFA5, TALDO1, TARBP2, TBC1D17, TBC1D23, TBCA, TBCB, TBCC, TCL1A, TCN1, TCN2, TCOF1, TCTN3, TDP1, TDRKH, TEK, TEX101, TF, TFF1, TFF2, TFF3, TFPI, TFPI2, TFRC, TG, TGFA, TGFB1, TGFB2, TGFBI, TGFBR2, TGFBR3, TGM2, TGOLN2, THBD, THBS2, THBS4, THPO, THSD1, THTPA, THY1, TIE1, TIGAR, TIGIT, TIMD4, TIMM10, TIMP1, TIMP2, TIMP4, TINAGL1, TIPE2, TJAP1, TK1, TLR1, TLR3, TLR4, TMED8, TMEM106A, TMEM132A, TMEM25, TMPRSS11D, TMPRSS15, TMPRSS5, TNC, TNFAIP2, TNFAIP8, TNFRSF10A, TNFRSF10B, TNFRSF12A, TNFRSF13B, TNFRSF14, TNFRSF17, TNFRSF19, TNFRSF1A, TNFRSF1B, TNFRSF21, TNFRSF4, TNFRSF6B, TNFRSF8, TNFRSF9, TNFSF10, TNFSF11, TNFSF12, TNFSF13, TNFSF13B, TNFSF14, TNFSF8, TNIP1, TNR, TOP2B, TOR1AIP1, TP53, TP53I3, TPK1, TPMT, TPP1, TPPP3, TPR, TRDMT1, TREH, TREM2, TREML2, TRIM21, TRIM25, TRIM5, TRIM58, TSC22D1, TSPAN15, TSPAN8, TSPYL1, TST, TTF2, TTR, TWF2, TXNDC15, TXNDC5, TXNDC9, TXNRD1, TYMP, TYRO3, TYRP1, UBAC1, UBE2L6, ULBP2, UMOD, UPB1, UROD, UROS, USP28, USP8, UXS1, VAMP5, VAMP8, VASH1, VASN, VAT1, VAV3, VCAM1, VCAN, VCPKMT, VEGFA, VEGFB, VEGFC, VEGFD, VGF, VIT, VMO1, VNN2, VPS4B, VSIG10, VSIG10L, VSIG2, VSIG4, VSIR, VSNL1, VSTM1, VSTM2L, VTI1A, VWA1, VWC2L, VWF, WARS1, WASF1, WASHC3, WFDC1, WFDC12, WFDC2, WFIKKN1, WFIKKN2, WIF1, WNT9A, WWP2, XCL1, XG, XPNPEP2, XRCC4, YES1, YJU2, YOD1, ZBP1, ZBTB16, ZBTB17, ZFYVE19, ZP3, ZPR1
Column: medi-104-e45102-s001.xlsx-Supplementary_Material_3-exposure; medi-104-e45102-s001.xlsx-Supplementary_Material_5-exposure

Genes (1479): A4GALT, A4GNT, ABLIM3, ABO, ACAA1, ACADM, ACADSB, ACADVL, ACAN, ACAP2, ACAT2, ACE, ACP1, ACP5, ACP6, ACVRL1, ACYP2, ADA2, ADAM22, ADAM23, ADAMTS13, ADAMTS15, ADAMTS5, ADAMTSL1, ADAMTSL2, ADGRE2, ADGRF5, ADGRG1, ADH1A, ADH1B, ADH1C, ADH5, ADH6, ADI1, ADIPOQ, ADM2, ADPRS, ADSS1, AFM, AGRN, AGT, AHSG, AIF1L, AKR1A1, AKR1B1, AKR1C3, AKR7A2, AKR7A3, ALAD, ALCAM, ALDH1A1, ALDH2, ALDH3A1, ALDH3B1, ALDOB, ALDOC, ALKBH3, ALOX15B, ALPG, AMIGO2, AMY1A, AMY2A, AMY2B, ANG, ANGPT1, ANGPT2, ANGPTL1, ANGPTL3, ANGPTL4, ANKRD27, ANTXR2, ANXA1, ANXA11, ANXA2, ANXA4, ANXA5, ANXA7, AOC1, AOC2, AP1G2, AP2A2, APCS, APLP2, APMAP, APOA4, APOA5, APOB, APOBEC3G, APOC1, APOC3, APOE, APOF, APOH, APOL1, APOL3, APP, ARB2A, ARF4, ARFIP1, ARG1, ARHGAP25, ARHGAP45, ARHGEF25, ARL3, ARL4D, ARRB1, ARSA, ARSB, ART3, ART4, ASAH2, ASF1A, ASGR1, ASIP, ASL, ASPH, ASPN, ASRGL1, ATP1B2, ATRN, ATXN3, AZGP1, B3GALT6, B3GLCT, B3GNT2, B3GNT8, B4GALT1, B4GALT2, B4GALT6, B4GALT7, BAG1, BCAM, BCAN, BCAT2, BCHE, BDH2, BDNF, BID, BIN1, BLVRA, BMP10, BMP7, BMPER, BOC, BPHL, BPI, BPIFA2, BPIFB1, BPNT1, BPNT2, BRSK2, BST1, BTC, BTD, BTNL8, BTNL9, C1QC, C1QL1, C1QTNF3, C1QTNF5, C1QTNF9, C1orf198, C1orf56, C3, C4BPA, C5, C6, C7, C8G, C9, CA1, CA10, CA11, CA13, CA3, CA6, CA8, CACNA2D3, CADM1, CADM3, CALB2, CALCB, CAMP, CAPG, CAPN2, CASS4, CAT, CBL, CBLN1, CBLN4, CBR1, CBR3, CCDC126, CCDC134, CCDC80, CCL11, CCL14, CCL15, CCL16, CCL17, CCL18, CCL21, CCL22, CCL23, CCL25, CCL28, CCL3, CCL3L1, CCL4L1, CCL5, CCL7, CCL8, CCM2, CCN4, CCN5, CCNH, CCS, CCT5, CD109, CD14, CD160, CD177, CD200, CD200R1, CD209, CD244, CD274, CD300A, CD300C, CD33, CD36, CD4, CD46, CD48, CD55, CD58, CD59, CD5L, CD68, CD7, CD72, CD8A, CDCP1, CDH17, CDH5, CDHR5, CDKN1B, CDNF, CDON, CEACAM8, CEL, CELA2A, CETN3, CFD, CFH, CFHR1, CFHR2, CFHR3, CFHR4, CFHR5, CFL2, CFP, CHAD, CHGA, CHGB, CHI3L1, CHI3L2, CHIT1, CHKB, CHL1, CHRD, CHRDL2, CHST11, CHST12, CHST15, CHST4, CHST9, CILP2, CINP, CKMT1A, CLEC11A, CLEC12A, CLEC1B, CLEC3B, CLIC5, CLINT1, CLMP, CLN5, CLPS, CLSTN1, CLSTN2, CMBL, CMPK1, CNDP1, CNN1, CNP, CNPY3, CNRIP1, CNTFR, CNTN1, CNTN2, CNTN4, CNTN5, CNTNAP2, COCH, COL10A1, COL15A1, COL18A1, COL1A1, COL2A1, COL3A1, COL6A1, COL6A2, COL6A3, COL9A1, COLEC11, COLEC12, COLGALT1, COMP, CPA4, CPB1, CPB2, CPLX1, CPM, CPN2, CPNE1, CPOX, CPQ, CPXM1, CPZ, CR1, CR2, CRABP2, CRADD, CRAT, CREB3L4, CREG1, CRELD1, CRHBP, CRIPTO, CRISP2, CRISPLD2, CRKL, CRLF1, CRNN, CROT, CRP, CRTAC1, CRTAM, CRYBB1, CRYGD, CRYZ, CSF1R, CSF2RB, CSGALNACT2, CSRP1, CST1, CST2, CST3, CST4, CST5, CST6, CST7, CTRB1, CTRB2, CTSB, CTSD, CTSH, CTSO, CTSS, CTSV, CTSZ, CXCL1, CXCL10, CXCL11, CXCL12, CXCL16, CXCL5, CXCL6, CYB5A, CYB5R2, CYRIB, CYTL1, DAPK2, DARS1, DARS2, DBI, DBNL, DCLK1, DCTD, DCTPP1, DCXR, DDOST, DDX19A, DDX19B, DECR2, DEFA5, DEFB1, DHX58, DKK1, DKK3, DLD, DLK1, DLK2, DLL1, DLL4, DNAJB1, DNAJB12, DNAJB14, DNAJB4, DNAJB6, DNAJB9, DNAJC10, DNAJC17, DNER, DNPH1, DPEP1, DPEP2, DPP7, DPT, DPY30, DSCAM, DSG2, DTD1, DTD2, DTYMK, DUT, DYNLL2, EBI3, ECH1, ECHS1, ECI1, ECI2, ECM1, EDA2R, EDAR, EDIL3, EFEMP1, EFNA3, EFNA4, EFNA5, EFNB2, EGF, EGFLAM, EGFR, EGLN1, EIF1AD, ELANE, ELMO1, EMILIN3, ENDOU, ENG, ENGASE, ENO1, ENO3, ENPEP, ENPP2, ENPP5, ENPP6, ENPP7, ENTPD5, ENTPD6, EPB41, EPHA1, EPHA10, EPHA2, EPHA4, EPHA5, EPHB1, EPHB2, EPHB4, ERAP1, ERAP2, ESAM, ESD, ESM1, ESS2, ETFA, EVA1C, EVL, F10, F11, F13B, F2, F5, F7, F8, FABP1, FABP2, FAH, FAIM, FAM151A, FAM171B, FAM177A1, FAM20A, FAM20B, FAM234B, FAM3B, FAM3D, FAP, FAS, FBLN1, FBLN5, FBP1, FBP2, FCER2, FCGR2A, FCGR2B, FCGR3B, FCMR, FCN1, FCN2, FCRL1, FCRL3, FCRL4, FCRL6, FCRLB, FER, FETUB, FGF23, FGFBP1, FGFBP3, FGFR1, FGFR3, FGG, FGL1, FGR, FH, FHIT, FIS1, FJX1, FKBP1B, FKBP2, FKBP4, FLII, FLRT2, FLRT3, FLT4, FMOD, FN1, FOLR2, FOLR3, FOXO3, FRZB, FSTL1, FSTL4, FTCD, FTL, FUT3, FUT5, FUT8, G6PD, GAA, GALNT13, GALNT16, GALP, GAS1, GAS6, GATM, GC, GCA, GCKR, GCLM, GDF15, GFER, GFRA1, GFRA2, GFRAL, GFUS, GGH, GGPS1, GHR, GHRL, GKN2, GLB1, GLCE, GLIPR2, GLO1, GLRX, GLRX2, GLRX3, GLTPD2, GM2A, GMFG, GMPR2, GNLY, GNMT, GNPDA1, GNPTG, GOLM1, GOLM2, GP1BA, GP6, GPC1, GPC5, GPCPD1, GPNMB, GPX7, GRAMD1C, GRAP2, GREM1, GREM2, GRN, GSN, GSR, GSS, GSTA1, GSTM1, GSTM3, GSTM4, GSTO1, GSTP1, GSTT1, GSTZ1, GUK1, GXYLT1, GZMB, GZMK, GZMM, H6PD, HADH, HAGH, HAMP, HAPLN1, HAVCR1, HAVCR2, HBQ1, HBZ, HDGF, HDGFL3, HDHD2, HDHD3, HEBP1, HEXB, HEXIM1, HEXIM2, HGD, HGFAC, HHIP, HIBCH, HJV, HK2, HMOX1, HNRNPAB, HOMER2, HP, HPCAL1, HPGDS, HRG, HS6ST1, HSD17B14, HSP90B1, HSPA13, HSPB1, HSPG2, HTATIP2, HTN3, HTRA1, HYAL1, IBSP, ICAM1, ICAM4, ICAM5, IDH1, IDI1, IDI2, IDUA, IFI16, IFIT3, IFNAR1, IFNGR1, IFNLR1, IGDCC4, IGF1R, IGF2R, IGFALS, IGFBP1, IGFBP2, IGFBP3, IGFBP4, IGFBP5, IGFBP7, IGFLR1, IGLL1, IGLON5, IGSF3, IGSF8, IL10RB, IL12B, IL12RB1, IL13RA1, IL15RA, IL16, IL17B, IL17RA, IL17RD, IL18BP, IL18R1, IL18RAP, IL1R1, IL1R2, IL1RAP, IL1RN, IL20RA, IL22, IL22RA2, IL27RA, IL2RA, IL2RB, IL33R, IL36R, IL5RA, IL6R, IL6ST, INHBB, INHBC, INPP5B, INSL5, INSR, IRAG1, IRAK4, IRF3, ISG15, ISLR2, ISOC1, ITGA2, ITIH1, ITIH2, ITIH3, ITIH4, ITIH5, ITLN1, ITPA, ITPKA, IVD, JAG1, JUND, KCNAB2, KDR, KIAA1549L, KIR2DL4, KIR2DS2, KIR3DS1, KIRREL2, KL, KLB, KLC1, KLK10, KLK11, KLK12, KLK13, KLK14, KLK3, KLK7, KLK8, KLKB1, KLRB1, KNG1, KPNA6, KREMEN1, KRT1, KRT20, KRT5, KYNU, LAG3, LAMC2, LAP3, LARGE1, LAYN, LBP, LCN1, LCN2, LCP1, LCT, LDHA, LDHB, LDLRAP1, LEAP2, LECT2, LEFTY2, LEPR, LGALS2, LGALS3, LGALS3BP, LGALS4, LGALS9, LGALSL, LGMN, LGR4, LHB, LIFR, LILRA2, LILRA3, LILRA4, LILRA5, LILRA6, LILRB1, LILRB2, LILRB3, LILRB5, LINGO1, LIPN, LMAN2L, LOXL3, LPO, LRIG1, LRIG3, LRP11, LRP12, LRP4, LRP8, LRPAP1, LRRC15, LRRC32, LRRC4B, LRRTM4, LSAMP, LTBP4, LTF, LUM, LY75, LY9, LYPD3, LYPLAL1, LYVE1, LYZ, LZIC, MAD1L1, MAGI2, MAN1A2, MAN1C1, MANBA, MANEA, MANF, MANSC1, MANSC4, MAP1LC3A, MAPK12, MAPK13, MAPK3, MAPK8, MAPK9, MAPKAPK2, MAPRE1, MAPRE2, MARK3, MASP1, MATN2, MATN3, MATN4, MAX, MBL2, MCEE, MCEMP1, MCF2L, MCTS1, MDGA1, MDGA2, MDK, MET, METAP1, METTL24, MFAP2, MFAP4, MFGE8, MGAT1, MGAT2, MGAT4B, MGP, MIA, MINPP1, MMAB, MMP1, MMP10, MMP12, MMP13, MMP19, MMP7, MMP8, MMP9, MOB1A, MPG, MPO, MPPED2, MRC1, MRC2, MSMB, MSMP, MSR1, MST1, MTHFD2, MTHFS, MTHFSD, MTRF1L, MUC16, MVD, MX1, MXRA7, MYBPC1, MYOC, MYOM2, MYORG, MYZAP, NAAA, NADK, NAGK, NAGLU, NAGPA, NANS, NAPG, NAXE, NCAM1, NCAM2, NCAN, NCR1, NDE1, NDRG3, NDST1, NECTIN4, NEK7, NELL1, NEO1, NETO1, NFASC, NHEJ1, NID1, NID2, NIT2, NLGN1, NLGN4X, NMB, NME2, NME4, NMRAL1, NMRK1, NMT2, NNMT, NOG, NOTCH1, NOTUM, NPDC1, NPL, NPNT, NPPA, NPPB, NPTX1, NPTX2, NPTXR, NPW, NQO1, NQO2, NRCAM, NRP1, NRP2, NT5C2, NT5C3A, NT5C3B, NT5DC3, NT5E, NT5M, NTF3, NTM, NTN1, NTN4, NTNG1, NTRK2, NTRK3, NUCB1, NUDCD3, NUDT1, NUDT12, NUDT2, NUDT5, OAF, OBP2B, OGN, OLFM1, OLFM2, OLFML3, OPHN1, OSMR, OVCA2, OXT, P4HB, PAICS, PAM, PARK7, PATE4, PCBD1, PCBD2, PCDH10, PCDH9, PCNP, PCOLCE, PCOLCE2, PCSK1, PCSK1N, PCSK2, PCSK7, PCSK9, PCYOX1, PDCD1LG2, PDCD5, PDCD6, PDCD6IP, PDE5A, PDGFD, PDGFRA, PDGFRB, PDGFRL, PDHX, PDIA5, PDLIM1, PDLIM4, PDXK, PEAR1, PECR, PENK, PF4, PF4V1, PFKM, PGLS, PGLYRP1, PGLYRP2, PGLYRP3, PGM1, PGM2, PGP, PGRMC1, PHPT1, PI3, PIANP, PIGR, PILRA, PIN4, PIP, PKDCC, PKLR, PKP2, PLA2G12B, PLA2G2A, PLA2G7, PLA2R1, PLAAT2, PLAT, PLAU, PLAUR, PLCG1, PLCG2, PLD3, PLEK, PLEKHA1, PLEKHA7, PLG, PLOD2, PLOD3, PLTP, PLXNA1, PLXNA4, PLXNB2, PLXNC1, PLXND1, PMM2, PMVK, PNKP, PNLIP, PNLIPRP1, PNLIPRP2, PNP, POFUT1, POFUT3, POGLUT3, POLI, POLM, POR, POSTN, PPA1, PPA2, PPCS, PPIC, PPID, PPIH, PPIL1, PPP1R14A, PPP1R1A, PPT1, PRCP, PRDX1, PRDX6, PREP, PRG2, PRKCA, PRKCSH, PROC, PROK2, PROS1, PRSS1, PRSS2, PRSS22, PRSS27, PRSS3, PRSS57, PRSS8, PRTN3, PRXL2A, PSAP, PSAPL1, PSAT1, PSG3, PSG4, PSG5, PSG7, PSG9, PSMB4, PSMD9, PSME1, PSME2, PTEN, PTGDS, PTGES2, PTGFRN, PTGR1, PTGR3, PTHLH, PTK7, PTN, PTPN7, PTPN9, PTPRS, PTPRU, PXDN, PYGL, QPCT, QPCTL, QSOX2, RAB1A, RAB21, RAB22A, RAB31, RAB6B, RAD1, RAD23B, RALB, RARRES1, RARRES2, RBP1, RBP4, RBP7, RCAN1, RCN1, RECQL, REG1A, REG1B, REG3A, REG3G, REG4, RELT, REN, RET, RETN, REXO2, RFESD, RFK, RGMA, RGMB, RGS18, RIDA, RIGI, RIPK2, RMDN1, RNASE1, RNASE2, RNASE3, RNASE4, RNASE6, RNASET2, RNPEP, ROBO1, ROR1, ROR2, RPE, RPL12, RPS6KA1, RRM1, RSPO1, RSPO3, RSPO4, RTN4IP1, RTN4R, RTP4, S100A12, S100A14, S100A16, S100A2, S100A4, S100A6, S100A7, SAA1, SAA2, SAA4, SAR1A, SARS2, SAT2, SBDS, SCARA5, SCARF1, SCARF2, SCG3, SCGB3A1, SCO2, SCUBE1, SCUBE3, SDF2, SDF2L1, SDSL, SECTM1, SELE, SELENOW, SELL, SELP, SELPLG, SEMA3C, SEMA3E, SEMA3G, SEMA4A, SEMA5A, SEMA6A, SEMA6B, SEMA7A, SEPSECS, SERPINA1, SERPINA10, SERPINA11, SERPINA12, SERPINA3, SERPINA4, SERPINA5, SERPINA7, SERPINA9, SERPINB1, SERPINB13, SERPINB4, SERPINB5, SERPINB8, SERPIND1, SERPINE1, SERPINE2, SERPINF1, SERPINF2, SERPING1, SERPINH1, SEZ6L, SF3B4, SFRP1, SFRP4, SFTPB, SFTPD, SGK3, SH2D1A, SH3BGRL2, SH3BGRL3, SH3BP2, SHANK3, SHBG, SHH, SHMT1, SIAE, SIGLEC1, SIGLEC12, SIGLEC14, SIGLEC5, SIGLEC6, SIGLEC7, SIGLEC9, SIRPA, SIRPB1, SIRPG, SLAMF6, SLAMF7, SLIT2, SLITRK1, SLITRK3, SLITRK5, SLPI, SMAD1, SMAP1, SMOC1, SMOC2, SMPD1, SMPDL3A, SNAP29, SNPH, SNUPN, SNX1, SNX8, SOD3, SORCS1, SORD, SPARCL1, SPATA20, SPHK1, SPINK1, SPINK2, SPINK4, SPINK6, SPINK7, SPINT1, SPINT2, SPINT3, SPOCK2, SPOCK3, SPON1, SPON2, SPP1, SRA1, SRGN, SRI, ST3GAL1, ST3GAL6, ST6GALNAC6, ST8SIA6, STAMBPL1, STARD5, STAT3, STAT6, STIM1, STUB1, STX7, STX8, SULT1A3, SUMO3, SVEP1, SWAP70, SYK, SYT11, TAC1, TAFA5, TAGLN, TAGLN2, TALDO1, TAPBPL, TBCB, TBCE, TCEA2, TCL1A, TCN1, TCN2, TEC, TEK, TEPSIN, TES, TESC, TF, TFF1, TFF2, TFF3, TFPI, TFPI2, TGFBI, TGFBR3, TGM3, TGM4, THBS2, THBS3, THBS4, THG1L, THSD1, THYN1, TIE1, TIGIT, TIMD4, TIMP2, TIMP3, TIMP4, TINAGL1, TIRAP, TLE5, TLL1, TLR1, TLR2, TLR3, TMEM106A, TMEM132A, TMEM132B, TMEM132C, TMEM132D, TMEM190, TMEM9, TNC, TNFAIP3, TNFAIP6, TNFAIP8, TNFRSF11B, TNFRSF17, TNFRSF19, TNFRSF1A, TNFRSF1B, TNFRSF21, TNFSF12, TNFSF13B, TNFSF14, TNFSF15, TNFSF8, TNR, TP53I3, TPI1, TPM4, TPP1, TPSAB1, TPSB2, TPST1, TPST2, TREM1, TREM2, TREML1, TREML2, TRIL, TRIM3, TRIP10, TSG101, TSSC4, TSTD1, TTL, TWSG1, TXNDC15, TXNDC5, TXNL4B, TYRO3, UAP1, UBASH3B, UBLCP1, UBXN2B, UCMA, UGDH, UGT1A1, UGT1A6, ULK3, UNC45A, UNC5B, UNC5C, UNC5D, UPP1, UROD, UROS, USP15, USP8, UST, VASN, VAV1, VEGFA, VEGFC, VIM, VIT, VNN2, VOPP1, VPS26A, VSIR, VTA1, VTI1B, VTN, VWA1, VWA2, VWC2, VWF, WARS1, WFDC1, WFDC2, WFDC5, WFIKKN1, WFIKKN2, WIF1, WWOX, XG, XRCC4, XXYLT1, YWHAB, ZG16, ZG16B, ZYX
Column: medi-104-e45102-s001.xlsx-Supplementary_Material_4-gene_exposure

Paper: PMC12517858 (part 1 of 2)
